Paper: PMC12774686
Gene lists read by software from the paper's tables and supplementary files (Rummagene). Names were converted to human gene symbols, whatever the organism studied; row order is not kept.

Column: main.nxml-Table_3-Gene
Genes (29): CASP6, BATF2, ITGAE, GCSAML, TNFSF13B, PYHIN1, TRIM15, BTN3A3, PCK1, CFD, SOCS2, LRRK2, AIM2, MIF, EFNB3, CD38, PARP9, CXCL8, CXCL14, FCRL3, MMP12, SIRPG, HSPA1B, NMI, GBP5, IL1B, HSPA1A, LEP, SLAMF6

Column: main.nxml-Table_4-Immune-related
Genes (7): CXCL14, SOCS2, CXCR1, CXCL3, CXCL8, CXCR2, CXCL2

Column: mmc1.pdf-3-A_percentage_in_myeloid_cells
Genes (20): CD33, CD163, CD38, CEACAM8, PTPRC, ITGAE, FUT4, NCAM1, CD209, SDC1, CD4, MSR1, CD69, CD7, MRC1, CD19, CD68, S100A9, ENTPD1, CD14

Column: mmc1.pdf-7-A
Genes (59): PGLYRP2, CFD, PIGR, GBP5, TFCP2L1, ITGAE, IL1B, PYHIN1, CEBPB, NOS2, PDCD1LG2, MIF, FCGR3B, CXCL8, UGT2B7, SLPI, TRPM4, LRRK2, DHRS2, HILPDA, BTN3A3, PCK1, HSPA1A, CXCL3, CASP6, GPR65, CXCL2, PARP9, CXCR2, XCR1, RDH13, AIM2, ENC1, F2RL1, EFNB3, USP2, FOXP3, CXCR1, GCSAML, CXCL14, FCRL3, PRXL2B, LEP, SLAMF6, SIRPG, USP18, TNF, TNFSF13B, NMI, HSPA1B, EIF2AK4, CD22, SCARA3, PLK1, SOCS2, CD38, NLRX1, TRIM15, GBP4

Column: mmc1.pdf-9-Target
Genes (16): NT5E, HLA-G, CEACAM8, SDC1, MRC1, CD209, CD68, PECAM1, CD14, CD69, CD4, IDO1, S100A9, ENTPD1, MSR1, CD33

Column: mmc1.pdf-10-CD56
Genes (7): FUT4, ITGAE, CD163, CD19, PTPRC, CD7, CD38

Column: mmc1.pdf-19-Unnamed_0
Genes (8): HMBS, RPL13A, IL6, HPRT1, ACTB, CXCL8, GAPDH, CXCL2
